Paper: PMC11536022
Gene lists read by software from the paper's tables and supplementary files (Rummagene). Names were converted to human gene symbols, whatever the organism studied; row order is not kept.

Column: mmc1.docx-2-Gene
Genes (53): ACAA1, ACACA, ACBD3, ACBD4, ACMSD, AGPAT2, ALDH9A1, AOX1, APOA1, APOA4, APOA5, BCAT1, BCKDHA, BCKDHB, CAT, CD36, DBT, DLD, EHHADH, ELOVL2, ELOVL3, ELOVL5, FAAH, FABP1, FABP3, FASN, HAAO, HADH, HADHA, HADHB, HIBADH, HIBCH, HMGCS2, HNF4A, IVD, MCCC1, MCCC2, PCCA, PEX5, PEX6, PLIN1, PLIN2, PPM1K, SCD, SLC27A1, SLC2A4, SLC38A9, SLC43A2, SLC6A19, SLC6A4, SOD1, UBR1, UBR2
